Gene lists read by software from the paper's tables and supplementary files (Rummagene). Names were converted to human gene symbols, whatever the organism studied; row order is not kept.

Genes (20): AKR1C1, C4orf17, C6orf58, CA9, COL8A1, CPA2, DISP1, DKK1, ELAPOR1, FLG, GKN2, MT1G, MUC5AC, MUC6, PSCA, REG1A, SOSTDC1, THBS2, TLR5, UMODL1
Column: fonc-13-1140460.nxml--Gene_Symbol
Caption: lncRNAs. the most up-regulated. The top 20 most dysregulated mRNAs were similarly compiled in **Table 2**  Top 20 dysregulated mRNA between gastric cancer with and without lymph node metastasisGKN2MUC6MUC5ACCA9PSCADISP1KIAA1324C6orf58REG1AUMODL1CPA2AKR1C1THBS2C4orf17SOSTDC1TLR5FLGCOL8A1DKK1MT1G

Paper: PMC10031762
